Paper: PMC6119352
Source: Rummagene, which extracts columns of genes from supplementary tables. Genes are given as human symbols even where the study used another organism, and not in the table's order.

Column: jmedgenet-2017-105145supp001.docx-4-Gene
Genes (7): LNP1, SRSF10, TAP2, ZNF717, XRCC2, FADS6, POTED
